Gene lists read by software from the paper's tables and supplementary files (Rummagene). Names were converted to human gene symbols, whatever the organism studied; row order is not kept.

Genes (19): ASS1, LTB, PDLIM1, MME, MMP9, FOXO1, GPX1, CTSA, WT1, HSF1, LDLRAD4, VPREB1, AKAP12, ALDH1A1, PTH2R, SLC15A2, TEC, RAG1, CD79B
Column: ol-16-04-5147.nxml--Unnamed_1
Caption: DEGs. We also listed the top 10 ranked hub genes with detailed information in **Table III**  Top 10 shared hub genes identified by network based meta-analysisHSP90AA1CUL1CUL5IL7RMAP3K3XRCC5CDKN2ARPL11SP3TLE1

Genes (10): CUL1, RPL11, CUL5, XRCC5, CDKN2A, HSP90AA1, SP3, MAP3K3, IL7R, TLE1
Column: ol-16-04-5147.nxml--Gene_symbol

Paper: PMC6126153
